Paper: PMC6236265
Gene lists read by software from the paper's tables and supplementary files (Rummagene). Names were converted to human gene symbols, whatever the organism studied; row order is not kept.

Column: mmr-18-06-5053.nxml--Genes
Caption: CD-associated rs2476601 SNP of PTPN22 gene, coding for protein tyrosine phosphatase, non-receptor type 22 (**Table II**)  Disease-associated genotypes for co-morbidities in the patient with endometriosisPTPN22ERAP1FUT2IL16CARD9MST1MYNNCDHR3
Genes (8): PTPN22, IL16, CARD9, CDHR3, FUT2, MST1, MYNN, ERAP1
